Source: Rummagene, which extracts columns of genes from supplementary tables. Genes are given as human symbols even where the study used another organism, and not in the table's order.

Genes (26): CYLD BAP1 USP25 USP9X USP27X USP18 USP44 USP5 USP4 USP14 OTUD1 USP7 USP43 ATXN3 UCHL3 USP33 USP39 USP22 USP34 USP28 UCHL5 USP49 USP21 OTUB1 USP10 USP8
Column: 41419_2025_Article_8052.nxml-Table_1-DUBs

Paper: PMC12533248
